Source: Rummagene, which extracts columns of genes from supplementary tables. Genes are given as human symbols even where the study used another organism, and not in the table's order.

Genes (7): MTPN PIGY PYURF EGFR PIK3CA SLC30A1 PECAM1
Column: 12864_2015_Article_1308.pdf-5-Gene

Paper: PMC4339237
